Paper: PMC8883539 (part 1 of 2)
Source: Rummagene, which extracts columns of genes from supplementary tables. Genes are given as human symbols even where the study used another organism, and not in the table's order.

Column: 2020_260562_MADAN_TABS3_SUPPL.xlsx-TF1_ZRSR2_sh1_vs_Con_sh_Exp2-Gene
Genes (2151): SLC35E3, NUP42, FUOM, FCGR2A, MXRA8, AHCTF1, CPSF4, AKR1C2, WDR18, ACOT9, DAP3, SKP1, MAPKAPK2, CCNK, BIRC2, ATP8B3, TIAM1, RMP64, VCP, CCNJ, ZNF526, TROAP, NSMAF, LIMD2, EBNA1BP2, NET1, CWC25, WDR11, SEMA4C, GUF1, NR1H2, MAGOHB, KANSL2, LAS1L, LAGE3, ZWINT, TICRR, NPEPPS, SRPK3, THBS3, UBE2Z, LRWD1, SDCBP, MYH10, PHF1, LETM1, CD55, LARP1, CCDC134, CCAR1, SUMF2, IZUMO4, MCM5, RBBP4, B3GALNT2, SLC12A6, SRI, SGSM2, PEX16, TRA2B, PLEC, GRSF1, GRIN2D, B4GALT3, USP44, DDX17, RNF149, CR1, ACADS, CSNK1E, EMC1, PHYKPL, VPS37A, FUS, CA1, ACIN1, MARK3, GPR108, AGAP2, TRPM7, MARF1, SNRPA, CELSR3, STAT5B, DVL1, MMS19, SLC38A2, HDAC10, NCF4, URI1, WDR27, PLSCR1, SCX, IKBKB, DDX18, GLI4, PDHB, BCL2L12, PPIH, GLT8D1, MCM3AP, TFDP1, SLC12A4, C11orf21, ILF3, PABPC1, MKS1, HCFC1, EXOC7, CDK16, MTA2, RSAD1, RAB34, KTN1, LSS, OGT, GIT1, SLC30A5, CNKSR1, MAP4K2, HARS2, ZRANB2, USP9X, DMTN, RCL1, SLC17A9, RASA3, HSPH1, ELP6, SLC2A8, GOSR1, PRELID3B, TEPSIN, CDC27, GPR137, SPDYC, KMT2B, MIIP, FZR1, ISCA1, MIGA2, THOP1, PPP6R1, GAR1, U2AF2, TRPT1, ECI2, PAN2, RANBP1, LAT2, ARHGEF11, PSMD2, UBP1, PICK1, SEMA7A, CCHCR1, DONSON, IK, KMT5C, C4A, WWC3, RPUSD1, LRRC45, SEC24B, ZEB2, FBH1, NT5C3A, NOLC1, RRBP1, CENPC, OGFOD2, FANCE, INTS2, PNPLA2, CCT2, TRAPPC6A, VILL, CD47, ARHGEF2, THAP7, CEP78, HBS1L, ZNF251, ZDHHC17, RNPC3, CASP3, HSP90B1, ENPP3, ARRB2, SRRM2, ATP13A1, CENPA, GNL2, PWP2, ZNF467, ABCA2, ZSWIM7, RHBDL1, USP10, ZNF304, ATG9A, GPBP1, NUP107, MAPK8IP3, IL2RG, INPP5E, RABGGTA, MRFAP1, BRPF1, GOLT1B, NCBP1, AP2A1, ENO1, PITPNM2, ARL8A, PDCD11, ANKRD27, HSPD1, LYPLA2, GNPAT, DHX30, PLA2G4B, BSDC1, KLF6, ESPL1, ACTL6A, CMBL, RABGGTB, CMAS, C15orf40, SH2B1, ZDHHC4, BRD2, SLC29A1, RIPK3, CD82, PPP2R5B, ACAP3, KIF23, STRIP2, NBN, MAPK15, PIGG, PDCD5, SERPINB1, NIBAN2, STX7, DDX46, TTN, GSE1, PHRF1, NQO2, ACTN4, RABL6, SLC4A1AP, NKTR, IARS1, ATP5MJ, HIPK3, IRF7, OS9, CREB3L4, MPDU1, WASHC1, DNAJC6, RANGAP1, HDAC3, IDH3B, ST6GALNAC1, PSAT1, COQ9, KIF22, RPL12, NBPF1, PRPF38B, MON2, ZMYND10, USP20, MLST8, CAPN15, IFNGR2, NAE1, CEL, ANKZF1, RPS5, ZNF789, CBS, WDR1, NOL6, DPH7, ZDHHC14, SZT2, SLC26A6, CCT3, NSUN2, DCAF13, MFSD1, SNAPIN, NUCLEOLIN, ANKRD13B, CIAO1, OSBPL3, ADCY7, MTMR14, RPL4, MAPK14, NAT10, TUBG1, SPC24, CHFR, MAPK8, L3MBTL1, POLD4, GSTK1, TOX4, PREX1, ATP1A3, GART, SH3BP5L, THEMIS2, LPCAT3, CERCAM, STK11, SUPT5H, MECR, LTC4S, SCARB1, SIPA1L1, RNF207, ANGEL2, SAMD4B, CUTA, SLC50A1, ASB6, AARS1, HMGCS1, RPS6KB2, ANKRD10, CNOT1, SEPTIN8, DCXR, SLC34A3, SF1, MPST, CEP43, BLVRB, P4HB, ATG12, SLC4A2, KATNBL1, GPT, TIMM44, CENPX, NTN3, CCT5, TRIM65, KNTC1, INTS6L, ADRM1, NDUFAF8, PDE1B, SMARCAD1, MKNK2, MPHOSPH9, MGST3, HMGB1, NAPG, NEURL4, RPAIN, C1orf35, ELMOD3, RIOK1, BCLAF1, KLC1, PABPC4, VEGFA, EIF2B4, GRAMD1A, MYB, GANC, GPHRB, AP1G2, POLR2J, EHBP1L1, DHX34, CALM3, PYROXD2, FBXW9, PPP2R5C, STAT6, HEMK1, ADAM11, CTSB, TTC13, REEP4, ACLY, CCS, RNF19A, ZNF408, TPSB2, FBRS, TMED1, PATL1, VPS25, DDX49, ASH2L, PSMC5, TNKS2, XAF1, TONSL, SLC44A2, MUTYH, DNAJA3, D2HGDH, INTS11, AKAP8L, AKIRIN2, RNF40, CSF2RB, HNRNPM, EED, SSBP4, CTSC, TMEM14B, EEF2, EWSR1, NAA16, CDK1, GEN1, CDC45, ZUP1, TRAPPC11, NAGK, TCP1, HOOK2, CEP95, LMBRD2, PLCD4, IRAK1, TRIM41, STOML2, AZIN2, SLC35E2B, MOV10, ABCF3, HSD17B8, DMTF1, KCTD13, RRP9, TESMIN, TCF3, HCLS1, STAC3, CDK12, GNL3, SMARCD2, RNF187, ABCC10, SAMHD1, CDC20, VEZF1, ZNF512, RPL21, CCDC57, UQCC3, SUPT16H, USF2, LAMP1, ASXL1, CLPTM1L, TRIP13, LRRC14, DAZAP1, TAGLN2, PFKM, MROH1, YTHDC1, PRIMPOL, NCBP3, OSM, SUGP2, ORC3, TM7SF2, DERL1, NDUFS3, RPL24, SRP72, FBXW5, EIF1B, CZIB, NFKB2, DOCK2, BOP1, RBM41, GBA2, ISYNA1, EFNA1, FHOD1, FBXL6, TRIO, PYCR1, PRKAA1, SS18L1, DRG2, CFH, PRPSAP1, ZNF132, MRPS15, ADAM15, ALAD, ANXA1, CNIH4, GOLGA7, HEXB, DDX56, CPNE1, CDCA3, CCNB1, RPS27, TMEM120A, TNFRSF25, SLC10A3, ALAS1, PRKCSH, ZMYM4, RPL35A, COPB2, TAF15, UBA2, SLX1A, FANCB, ARHGEF1, SPHK1, PPIA, SNX1, CENPT, SRSF10, NUP50, DUT, EGFL7, CPB1, ZFYVE19, NBEAL2, RNF214, LARS1, PORCN, HMBS, NPDC1, MYEF2, RAP1GAP, SCRIB, GOPC, ABCD4, USPL1, TIA1, MED25, DDX54, AAMP, ARPC3, PHTF2, OAF, SLC39A4, CD69, ELOVL1, SYNE2, NOL11, ZNF142, CHD5, SNRPA1, SIGLEC12, MORC2, PXN, PSMD4, EIF4G2, PIGQ, PCNX3, PRKAB1, DDX39A, SHANK3, RAD9A, CD109, PLXNC1, NADSYN1, MED19, ATP6AP1, LRRC40, TRNT1, LRRC7, HLA-DQA1, GTPBP8, VPS16, AFDN, KHDC4, USP33, TBC1D9B, CCDC154, UNC50, PI4KA, DDX23, MYO9B, TRIM5, AVIL, ATXN2L, APEH, MRPL52, HDAC2, RRP1, UCP2, RIPOR3, PSME4, PSMA1, MED23, IKBKG, MS4A6A, USP21, GCKR, U2AF1, SYMPK, SPACA6, ARMCX6, PRKACB, NAA60, APBA3, MAN2A2, TMEM129, INTS10, KDSR, MEN1, SSBP3, WDR55, CLK1, SLC33A2, KIAA1191, DNAH1, LTV1, TRIP10, ZNF579, TMEM214, SEC31B, ABCC1, SH3GLB2, TWF1, YARS1, HADHA, ABCA7, METAP2, GMPPA, BTNL9, ZNF638, USF1, RPS11, DENND3, PPIL3, DNM1L, RNF167, DDX27, UBA7, RPL37, OTUD3, AKR1C3, SH3BGRL3, PGD, CTSA, TMEM120B, CCDC124, APOBEC3F, BTBD2, LUC7L2, EPHX1, ARFIP2, ARL16, DDX42, PPM1M, GLG1, RPL7, SETD6, INSIG1, HEBP2, RAB5IF, PHKA1, ARMC6, PDLIM7, STRN4, CHD3, NCAPD2, EMD, POLR3C, NOTCH2NLA, MST1, ACAP1, ARMH1, SAP30BP, ENTPD4, ANKMY1, CLCN6, GON4L, CD164, VPS29, FTSJ1, CLMN, RETSAT, WDR74, GATD3, ABR, SNAPC4, ITGA2B, PTTG1IP, ARHGAP4, AP5Z1, SLC27A3, ESYT1, CCNL2, EXOSC1, ARHGEF19, CTC1, ATAD3A, BET1L, TUBGCP3, PREB, BUD23, RAB6A, AHCYL1, NASP, PPIF, PI4KB, HBB, DGAT1, SAFB2, ZNF598, LSG1, CDC37, FNTA, TRIR, USP11, CD46, TEX2, LMF2, TNPO2, MAPK12, HDC, TTI1, RPS14, DNPEP, CCNB1IP1, ABTB1, GPN2, ZNF446, ARFGAP3, GLYR1, RPS13, STK26, SPAG9, RPS6KL1, ARFGAP1, RCOR1, PNISR, SF3A2, RRP36, ASAH1, PIH1D1, SHMT2, ANKLE1, GLUL, PILRB, NIF3L1, NIT1, RSKR, HMGCR, MAN2B1, DAXX, SLC19A2, SMC4, UHRF1, TFR2, IFT122, NONO, RANBP17, TSPAN4, ECH1, CLASP1, GNAS, EIF3E, PHKG2, RPL8, NAT9, SNRNP48, NADK, FMNL1, LARP7, NAB2, ZNF207, PPP6R2, YTHDC2, TTC17, FBXO11, ODC1, NAPA, TMEM126B, NOD1, POLG, ENO3, SLC25A19, LUC7L, PPRC1, EML6, CCDC82, RAD21, MYO15B, CDC50A, CARS2, PWWP3A, DOT1L, DERL2, NCAPH2, ORC6, USP22, EMG1, SNRNP70, FKBP4, SEC24C, DNA2, SKIC3, EYS, ARAP1, METTL6, IQGAP3, RCC2, SLC12A9, ANAPC1, ASPDH, ACSS1, SLC12A7, NOP14, E2F4, DNAAF5, BAK1, UBR4, DENND4B, SLX1B, FIP1L1, VIM, USP19, PAFAH1B3, CHCHD1, CAMLG, NAA20, ARMC8, SURF4, MELTF, UNC45A, SULT1A4, KIFC2, RHBDD2, SPATA20, EZH2, RACK1, DHX9, MYO1G, TIMM17B, FHIP2B, ZBTB17, TSC2, CLCN7, MLXIP, COL23A1, SLC35A1, NTRK1, MAP3K11, SRSF7, USP51, NXF1, SCO1, PHKA2, RPS15A, ABCB1, SLTM, ZYX, IPO13, MCM7, SMURF1, NFX1, PARP6, PPP2R2A, ODF2L, RARS2, PANK4, TEKTIP1, BBS2, LIN7B, TBCK, IBTK, EIF4H, UQCRC2, RIOK3, SMARCC2, SP100, BNIP3, SFPQ, HGH1, BBS4, LEPR, PTGES3, RYK, SSB, TMCC2, ANGPTL6, MGAT1, SLC2A4, ZNF414, ITGAE, SRRD, ETF1, LAMTOR4, POLR2B, NOP56, STXBP2, MSTO1, RBM25, RPE, RFC5, CAPN1, NPRL2, MYBBP1A, NR2C2, MTA1, MIS12, SLC11A2, CEP164, SMDT1, MYNN, PECAM1, SLC5A6, CRTC3, TUBGCP6, RAD51AP1, ATP2A3, ADGRE5, HSP90AB1, PSME3, PAF1, UBE2Q1, GTPBP3, NELFCD, KHSRP, DMXL1, CATSPER2, CIC, TARS1, SKIC8, WDFY1, VAMP2, C1orf159, MS4A4E, LTBP4, SLC38A10, PRMT1, RAD54L, RUNX1, FST, UBR3, VEGFB, KDM3B, OCRL, ARHGEF6, DNAJC11, PLEKHM2, DCAF15, FXR1, SAT2, TMEM201, CTU2, MCRS1, APLP2, SPIDR, CENPF, CDAN1, HAGHL, ADA, ERGIC3, ZNF326, BLTP2, RPL7A, SYNCRIP, UFD1, TGM2, AGAP3, LETMD1, TPM4, ERF, RPL11, PHC1, NOC2L, HECTD4, AUP1, G6PD, METTL26, SMIM1, HMGN3, PSMD3, GUSB, MAP4, PRPF4, SLC43A3, MTERF3, SGTA, GOLGA8A, COL18A1, FUBP1, ZC3H7B, GSN, ADAT2, MVB12A, EXOSC9, DGKZ, PCSK9, EML2, ZNF707, FANCA, IFT172, RPS2, HNRNPK, IZUMO1, ANKRD36, CXCL8, TBC1D10B, C8orf33, LOC102724594, DHX37, UBE2A, ZC3H12A, TIMM21, EXO1, GATD1, DIS3L2, STK36, ANKLE2, SAXO6, CHCHD7, STX4, MAX, RPUSD3, SMPD4, ACAA1, EHMT1, PEAR1, RELCH, CYBA, WIPI2, COQ4, MICALL2, SULT1A3, KLHDC4, PSMD6, CAPN11, MYO1F, SREBF2, FGFR3, SF3B3, SIRAL2, PISD, HNRNPH3, ILF2, ZCCHC14, SCARF1, KAT2A, CUL4A, ATG16L2, CRBN, BRD9, PRKRA, TOMM7, PKN3, ENTPD6, PRMT2IP, TMEM165, RBCK1, LMBR1L, MYC, CDC42SE1, MKNK1, LSR, COMMD4, PEDS1, KCMF1, ANTKMT, CCAR2, AXIN1, SRSF11, FHL3, SLC2A4RG, SNX5, UBE2C, POLL, PHOSPHO2, COLGALT2, SF3A3, SUSD1, RPS24, CFAP70, GIGYF1, SNX12, RTEL1, MTRR, KIAA0753, DVL3, GORASP1, USB1, GOLGA8N, SS18, KIFC1, TPM2, ASIC3, TRIM28, RWDD2B, HM13, CETN3, PRKDC, SLC75A1, MCM4, ACSL1, CALCOCO1, YIPF2, ERLIN2, DALRD3, CCT8, ASTE1, FLII, NCSTN, HAX1, EDC4, FOXM1, RASIP1, TARS2, ACADVL, ATXN7L3, GTSE1, PSMC3, MVD, FASTKD4, CLK3, CUL7, MACROH2A1, DPP3, CENPM, RPL13A, FOXRED2, RPL3, RFX5, CNDP2, NARS1, RNF121, GOLIM4, HSP90AA1, SETDB2, IP6K2, DNTTIP1, PRPF8, ATOSB, EEF1A1, KCNH2, PRICKLE3, MAPKAPK5, ASNS, RAB1A, EIF4G1, AKAP17A, NECAP1, SIPA1, PAXX, BRWD1, RPL18, POLR3GL, NDUFS8, LRCH4, RDH11, CPSF7, CSTF3, HMX3, MPND, RPS6KA1, MTMR4, TMEM63A, MITD1, RHAG, MOB1B, BIN2, JMJD8, ATP5F1B, EIF1, CXCL3, RIMKLB, PLK2, ACSM3, COPS3, ZDHHC13, RBM14, MDN1, CMTR2, TSR1, NCOA4, TPR, GFM1, EMC8, PARP1, KCNAB2, TCEA2, HERC2, RNF146, SCRN2, KRI1, FRA10AC1, HDAC1, PARP10, STIP1, TRMT1, SSR4, ITGA4, SLC9A8, SLC18A2, CACTIN, DDX3Y, ATP13A3, TCOF1, TRIM46, CCDC28A, EIF3K, ANKRD13D, BRIX1, XPO5, PHB2, EIF2AK1, ACTG1, CDC16, SF3B2, CEP250, FANCI, CDS2, ZMIZ1, STAB1, TMEM258, CLDN15, TMC6, LIPE, FAM50A, NFRKB, LMNA, RARS1, NEIL1, TLCD1, GRK6, OSCAR, HRAS, GSR, GRN, THOC2, RPS18, NAA50, LAT, ICAM5, SLC25A3, ATAD5, GHITM, MTCH1, IPO9, EMP3, VPS26C, PPARD, FASN, SLC9A5, NOP53, NECTIN2, UBXN1, NAA10, CFAP161, RASGRP2, PTGS1, HJURP, HGS, CBX3, METTL3, SLX4, ZNF100, GGA1, TXNIP, PRSS57, PICALM, SNRNP25, SYTL1, PDCD2, E2F1, PAXIP1, TMCO6, CTBP1, ZFAND6, ZCWPW1, TKT, ICE1, MRPL28, SNRNP200, GABRE, GNMT, SLC8B1, CTSH, FGD3, HNRNPL, FLNA, RMC1, PLXNB2, POLR3F, SMARCD1, DNAH2, PHF10, GAD1, MFN2, POLR2H, CREG1, SACK1D, TAF11, PRF1, SCFD1, TBC1D10C, CCT7, CLYBL, MGAT4B, TWF2, PRDX5, UQCC6, USP15, CMTR1, NDUFB1, ZNF335, VAV1, S100A3, TSC1, GTF3C2, INPPL1, E2F6, DIS3L, ZFP36L2, MCM2, RAB44, OSGEPL1, ULK3, DENND6B, E2F3, CDC42BPB, FAM91A1, TESPA1, FANCG, SLC35B1, SRSF5, PCBP2, MTHFR, ALG3, EBAG9, XRCC5, PACSIN2, TMEM87A, VPS26A, GMFG, EIF3C, FGFR4, KAT5, NPIPA9, ZNF738, FN3KRP, ABHD11, NKD2, RPL9, RABL2B, AKT2, ZFAND2B, INTS3, POLRMT, GPATCH2, TRIT1, TXNDC17, PRG2, FCER1G, SEC31A, SYNGR2, METTL2A, RDH10, HBP1, PCYT2, ORC2, CPSF6, STK38, TSPAN31, TECR, RPL10A, RBMY1E, RGS12, GTPBP2, REV1, ARAF, MICAL1, SELENON, IL17RC, FUT1, TIAL1, INPP5B, FCGR2C, WDR91, STRIP1, MON1A, RAD23A, DNM2, WDR75, ATF6B, BTN2A2, DNAJC4, MBOAT2, S100A4, CYCS, UROS, MS4A2, PRICKLE1, ZFYVE21, POMGNT1, FTSJ3, PPP5C, TMC8, PA2G4, TIMELESS, FAM117A, SON, NT5DC2, RNF220, CAPN2, TRIM33, ACP4, CPXM1, SLC38A7, GNAI2, CCDC142, GBGT1, RUSF1, STXBP5, UIMC1, GALK1, TRIOBP, CNTROB, RXYLT1, CNRIP1, TRAPPC2L, POLR1C, CARD9, KHNYN, TOP3A, CPSF1, SCAF4, SLC25A30, ZBTB48, MARCHF5, LAPTM5, CDKN1B, PNRC1, USP5, ENOSF1, DOCK11, MLLT6, ACSS2, TNIP2, PNRC2, ALKBH6, EIF2S3, VMP1, PTPRC, WDR90, STK38L, FYRD1, TBCB, TRPC4AP, KIF15, MCCC2, GPAA1, PRSS16, ZNF419, TNIK, NPHP4, CHKB, ZNF264, AMPD2, HNRNPA3, LUC7L3, VMA22, EFEMP2, ANXA7, ALG6, SMG5, NOP2, ARHGAP33, NIPSNAP3B, LRRC47, DYNC1LI2, ABCB6, FCGRT, CCM2, ILKAP, CDPF1, RALY, HMOX2, S100A6, PIEZO1, CLK2, THOC6, NFKBIB, RASSF1, ITGB3BP, KATNIP, EPRS1, METAP1D, FTL, TSC22D4, CDC25B, MFSD12, BAP1, SPAG5, NBPF11, SLC40A1, PTDSS2, COTL1, ARPC5L, MIEN1, FADS2, RPS6KB1, PHF7, BRMS1, LOC102724023, HACL2, PRSS21, RPS3A, TMEM248, TPM3, GLB1L2, TOP1MT, EIF2B2, TALDO1, COX7B, SRSF6, IQSEC2, KCNIP2, TSPAN32, RPL10, PCSK7, HECTD3, RAB37, NME4, MCMBP, TPP1, ZFR, MTHFD1, RECQL4, RHOA, THAP3, RBM28, TLN1, HMG20B, BYSL, CCNL1, CCNT1, CDT1, SPG11, RBM39, PRP4K, SLC35F5, MAN2C1, VARS1, EIF3D, ARL8B, PEX6, EXOSC5, AP2A2, GFM2, IPO5, FOXRED1, NAPRT, KATNA1, HARS1, MAMDC4, MUS81, TRIM25, PAXBP1, HIPK1, PFKFB4, CDC123, MPRIP, IFITM1, PTK2B, LPCAT4, PAK1IP1, KPTN, SLC27A5, KLC4, BCL7B, SUPT6H, CALR, CARD8, ZPR1, CFAP410, CDCA5, PPHLN1, ERCC3, ACTR1B, PKD1, ENY2, MACF1, EXOC3, CLEC2D, DHX58, STARD8, GPX4, PLA2G6, ITGAL, COQ8B, SERHL2, C19orf44, HYOU1, FOXP4, DNASE1L1, RPL22, CHTF18, TFRC, NCKIPSD, BAG6, ANKRD52, WDR13, HEXD, ARHGEF18, SP140L, PIP5K1A, CD36, ARHGEF7, NLRP6, SELENBP1, GPHRA, MRPL18, GTF2I, PPP1CA, FBXL15, PSMB10, TEDC2, RASAL3, TNFRSF14, LRRC41, ZNF692, AFMID, ATP2A2, EIF3M, GNB2, GRB10, TCF25, DEPDC5, USP16, KLHL17, ZDHHC16, PSIP1, PNPLA6, NDOR1, TMEM39B, STAG3, AGPAT5, ZNF875, CCDC43, MORC3, DEPDC1, POFUT1, DPF2, SZRD1, DDX51, ANKRD23, ZNF512B, PANK2, ZNF655, RBM17, ZNF7, ZBTB40, TRMU, OGFR, TRMT2A, LIAS, P2RX1, KCTD20, PTCD3, PSMD7, FEZ2, NCAPH, CPLANE2, CRELD1, MISP3, WARS1, SSR3, WRNIP1, IFRD2, AQP7, RALGAPB, C5orf34, ACAD8, HDAC6, KLHL6, RNF123, TTF2, SORBS3, CLIP3, CCDC78, ALS2CL, SLC25A39, AGPAT4, SNRPE, EIF3CL, CMIP, NAP1L4, NRBP2, KCNN4, NDUFS2, UBA1, ZFAND5, UQCC1, PNPLA7, PATZ1, MAST1, MRPL2, RNF126, MED12, ERMARD, ITGB1BP1, DNMT1, PACS2, RBIS, AKT1, EP400, SFSWAP, PARP14, MOGS, CDK11B, STAT5A, HBG1, FRMD8, KDM5C, PLCB2, CSF2RA, RECQL5, ANAPC2, PTMS, METTL5, ARFGAP2, HSPA5, DECR2, VASP, LLGL1, TDP1, SLC45A3, TYK2, EIF2B5, OTUB1, TM6SF1, VDAC3, EIF1AD, GSTO1, PSMG1, CCND3, SIGLEC10, EML3, GTF2H1, POLR2C, SLCO4A1, MPP1, METTL22, DBF4B, NEURL2, SRRT, MLH3, GTF3A, MAF1, GBA1, COA4, RPL22L1, PSME1, IDUA, SYVN1, DUS1L, EIF4A2, DDX41, E4F1, RCE1, EME2, CLDND1, REC8, HELZ2, CIAO2B, UBXN4, PPP2R2D, SH3GLB1, ATP13A2, DECR1, DDX55, OAZ2, PIK3CD, MPV17, MINK1, LRRC34, CMTM5, PLEKHG4, DNAH10, SASS6, FADS1, TM9SF2, RBBP6, ATP11A, ARRB1, ZSCAN18, CCZ1B, VPS28, TRAPPC2, BAZ2A, EEF1D, PARP12, SCPEP1, HMGB3, CEP295, RETREG2, HNRNPH1, DVL2, HIRA, METTL17, STK4, TPI1, FAHD2A, XPC, PKMYT1, ANO7, METTL23, RAB5B, DGKQ, HSPA8, RPS8, HPS1, FAM76B, PYGB, DHX40, EIF3I, OSCP1, TPCN2, MPI, METAP1, IL1B, FBXO7, SLC25A37, MROH6, GFUS, ANKRD54, PLXNB3, UBXN6, TET2, IMPDH2, ATP5F1A, ZNF592, HAUS5, TPSAB1, NHERF2, FADS3, FKBP11, POP4, PCYT1A, DXO, RPUSD4, SASH3, SMS, ZNF274, TSNAXIP1, PPFIA3, CFL1, TUBA1B, EEF1B2, YWHAB, GLOD4, FLOT2, UXT, PLTP, RAF1, FERMT3, CTSL, GCDH, NETO2, MXI1, RAB24, COQ8A, PHAF1, TRAPPC3, BTN3A2, SPR, PRKCD, SREBF1, DPH2, GAPDH, MAPRE3, GSDMD, JAK1, ATXN2, NUDC, GAK, DHRS11, ZDHHC18, ZNF696, SBF1, PCSK4, MYL4, ATG4B, AP3D1, SIN3B, ADISSP, TARBP1, RBP5, RFNG, LGALS9, MSH6, NUDT17, SPINT2, HDAC7, NECAB3, UBR5, IP6K1, SEC63, PRPF40A, MAPK1, UBAC1, KXD1, COPA, GDPD5, UBXN11, CNOT8, KLHDC8B, CCP110, CUL9, RIPOR1, EPB41L2, TXNRD2, MCM3, ATF2, STARD3, RANBP2, RMND5B, DPP7, NBPF12, PTPN22, POLD1, CLUH, FARSA, CHMP1A, SYNGAP1, INTS9, ZDHHC6, PHLDB1, CAPNS1, GGT5, RBM23, PLXND1, KLHDC3, ZFPM1, ZDHHC8, CARM1, TUBGCP2, CXXC1, CHD1, ZFC3H1, RPL18A, NUMA1, OPTN, TANC1, PSMA4, DDOST, NUF2, POM121, SET, UROD, SMAP2, ELAC2, PTGR2, PCNX4, TSPYL2, EXOSC2, ELP2, HMGA1, DOK1, CCDC88A, CDK10, BUB1, MRI1, EVL, SLC3A2, DDHD2, CYBC1, SCAMP3, SPN, KDM5D, AP2M1, KIF2C, ZNF276, HMGN1, PRRC2A, GINM1, PDCD4, TANC2, ATP6V0A1, XRN2, PTPN1, EIF1AY, RABEP2, TCERG1, CNOT10, MIB2, ASCC2, EME1, PPIL2, UPF1, RASA1, TMX2, LRRFIP1, PRR14, DDB2, OTUD5, RAPGEF2, SREK1, XPO7, DHCR7, LXN, RBM12B, ZMYND8, RFXANK, MATK, POLE, MAT2A, CTNNA1, GOLGA8O, DDX5, RAB6B, FASTKD1, ADSS2, NCBP2, PNKP, TMEM181, PLK3, TMEM150B, KMT2E, BMP1, KDM6B, ACTB, RPL5, SCN9A, RPLP0, HIRIP3, VPS35L, SNRPB, LAMA5, SRPRA, RERE, MFNG, UBA5, CDH23, GPS1, FES, ENGASE, SAXO4, SLC48A1, STX3, VRK1, ACD, KIF20A, WDR77, RHOT2, PES1, UBL5, RASGRP4, GMIP, MSL1, ANAPC4, SBNO1, SETD5, DCTN6, SLC7A5, SLC29A2, ERI2, RBM10, PSMC4, NISCH, BTK, HMGB2, MFSD2B, GRHPR, CDK5, TM7SF3, ATAD3B, DCTN2, IDH1, ID2, ERMP1, FXR2, PAIP1, EXOC1, KEL, REXO2, PIDD1, NAGPA, PTPN23, EIF2D, ARGLU1, SOS1, STXBP3, TNK2, DOK3, LGALS8, POFUT2, BCS1L, C2CD2L, NRDC, GPSM1, MAP2K2, NHLRC3, TBP, PLCB3, CORO1A, CAP1, TMEM267, RASSF2, RPP25L, LBR, CGRRF1, DNASE1, FAM193B, PTCH2, PFDN5, KDM1A, PRDM5, ASL, SCAF11, SMYD2, PIM1, GRK2, UNC13D, PCID2, PLOD3, CCDC137, BRD7, SHKBP1, PHF19, CDK11A, MAPK11, TAF1C, RHPN1, ZZEF1
